Source: Rummagene, which extracts columns of genes from supplementary tables. Genes are given as human symbols even where the study used another organism, and not in the table's order.

Genes (5): ATP5PF, F2, F3, F5, F7
Column: nanomaterials-09-01081.nxml--Formulation_Code
Caption: size distribution of all SiNP formulations predicted by the factorial design are depicted in **Table 2**  Experimental results expressed as mean ± standard deviation (SD) for Z-Ave and PI of different SiNP formulations. Influence of TEOS (mol/L) and HSH speed (rpm) on the synthesis of SiNPF1F2F3F4F5F6F7

Paper: PMC6723031
